Source: Rummagene, which extracts columns of genes from supplementary tables. Genes are given as human symbols even where the study used another organism, and not in the table's order.

Genes (6): GTSE1, SERPINE2, SIRT3, SPOP, STX18, UCHL3
Column: curroncol-32-00367.nxml-Table_1-Target_Pathway

Paper: PMC12293334
